Paper: PMC3377608
Source: Rummagene, which extracts columns of genes from supplementary tables. Genes are given as human symbols even where the study used another organism, and not in the table's order.

Column: pone.0039132.s005.xlsx-Ambit-UACC903
Caption: against numerous kinases was measured by ActivX KiNativ profiling [37] (Table S1), Ambit profiling (**Table S2**)  Ambit selectivity profiling of NG25. Inhibitors were screened at a single concentration of 10 µM. Scores are related to the probability of a hit and are not strictly an affinity measurement. At a screening concentration of 10 µM, a score of less than 10% implies that the false positive probability is less than 20% and that the Kd value is most likely less than 1 µM. A score between 1 and 10% implies that the false positive probability is less than 10%, although it is difficult to assign a quantitative affinity from a single-point primary screen. A score of less than 1% implies that the false positive probability is less than 5% and that the Kd value is most likely less than 1 µM.(XLSX)  Click here for additional data file
Genes (286): KIT CSK PTK2 CAMKK2 BMX ACVR2A PIM3 FLT1 CSNK1G3 CSNK1E ZAP70 HCK ACVRL1 MAPK15 LATS2 EPHB4 PKMYT1 STK24 MKNK1 EGFR AURKB AKT3 FES PIM1 SRPK2 MAP3K10 MARK2 TGFBR1 MAPK9 MAP3K9 PRKD3 PLK4 GSK3A EPHA2 MAP2K6 GAK AKT2 EPHA1 FGFR3 MKNK2 DCLK1 SRPK1 ACVR1 EPHA6 FGFR2 CHEK1 MAP4K3 AURKA PIP4K2B NUAK2 MUSK STK10 MARK3 CDKL2 PIK3CG MAP3K20 WEE2 CAMK1D MAP2K2 CDK9 ALK CSNK1A1L STK26 PRKCQ MAP3K5 CDK11B PTK2B PAK5 NEK7 PHKG1 MAPKAPK5 BRAF RIPK2 KDR STK3 ULK3 EPHA8 MAP2K4 FRK TEK STK17A NEK2 FLT4 FLT3 IKBKE CAMK2G STK38L TNK2 MAP4K2 EPHB2 TNNI3K STK33 AKT1 STK35 CLK2 ERBB4 TEC DYRK1B TLK1 NEK6 MAPKAPK2 PRKG2 CLK1 RIOK2 PRKX PTK6 BMPR2 PIK3CB PRKCH ANKK1 PRKG1 LYN CAMK1 BRSK2 RIPK1 CDK7 TXK CSF1R CAMK2A STK16 RIPK4 EPHA4 PRKD1 MAP3K3 TSSK1B DDR1 ACVR1B BMP2K CIT PRKD2 MAPK10 EPHB3 ROS1 NEK9 AXL ABL2 CLK3 CDK16 EIF2AK2 ITK NEK1 STK11 NTRK3 PLK3 MET NUAK1 PIK3CA SRPK3 PDGFRB ULK1 CSNK2A1 DAPK2 MYO3A EPHA7 GSK3B DAPK3 TYRO3 EPHA3 PLK1 BMPR1B CDK17 SRC SYK MAP2K1 MAPK7 CAMK2B CAMKK1 CDK8 MAPK8 PIK3CD PIM2 MYLK2 NTRK1 PAK4 PRKCD MAPK3 CDK14 PDPK1 TIE1 STK32B PDGFRA CAMK4 NTRK2 DDR2 CDC42BPG PAK2 PKN1 STK17B MARK1 RIOK3 PKN2 LCK MYLK MAPK1 CSNK2A2 TTK PAK6 MARK4 MST1 FGFR4 CSNK1G2 ABL1 PHKG2 MAP4K4 WEE1 INSR TAOK1 RIOK1 AURKC CDK15 MAP3K11 HIPK1 COQ8B FGFR1 IGF1R CDK11A AAK1 FYN FER MYLK4 DAPK1 MST1R CLK4 DCLK2 CSNK1D RAF1 DMPK PAK1 TLK2 NEK5 EPHB1 SIK2 TNIK DCLK3 MINK1 STK25 NLK BRSK1 STK36 CHEK2 STK32C MELK FGR TNK1 LTK MYO3B MAP2K3 BMPR1A RET TESK1 CDK3 CDK5 ROCK2 CAMK1G MERTK SRMS IKBKB PRKCE MAP4K1 CDK2 PIK3C2B BTK MAP4K5 COQ8A CHUK BLK CAMK2D EPHA5 INSRR ULK2 PIP5K1A ERBB2 MAP3K4 LATS1 IRAK3 CDC42BPB CDK18 SLK CSNK1G1 ACVR2B TGFBR2 LIMK1 TAOK3 CDC42BPA PAK3 LIMK2

Column: pone.0039132.s004.xlsx-ActivX-Unnamed_0
Caption: The selectivity of NG25 against numerous kinases was measured by ActivX KiNativ profiling [37] (**Table S1**)  ActivX selectivity profiling of NG25. Cellular kinase selectivity as assessed using the KiNativ(tm) technology [37]. Percent inhibition (color coded as indicated in the legend) of kinase labeling by ATP-biotin that results from incubating HUH7 cells with the inhibitors at concentrations of 1 µM and 10 µM is indicated (larger numbers indicate stronger binding to the kinase).(XLSX)  Click here for additional data file
Genes (85): STK32C MARK1 PKN2 MARK3 SRC MAST4 STK11 CSK NEK4 MAP4K5 BRAF CHEK2 CDK7 MAP3K4 ILK CSNK1A1 CDK2 STK26 ULK2 TNIK PRKAA1 SMG1 MAP2K6 MAP2K1 PIK3CB CDK9 MASTL MTOR ITPK1 TBK1 IRAK1 NEK9 TP53RK MARK2 SLK CHEK1 PAN3 ULK3 STK24 MAP3K20 SGK3 IRAK4 EGFR EIF2AK3 ROCK1 SIK1 NEK7 FES GSK3B PIK3C2B AGK GCK NEK1 STK3 EIF2AK4 STK10 EEF2K CDK17 PIKFYVE PRKDC MAP2K4 FER TAOK2 VRK2 MAST3 MYLK RAF1 MAP3K11 MAP3K2 MAP2K7 EIF2AK2 ERN1 MST1 CASK NEK6 OSR1 GUCY2C STK38L CDK5 PLK1 CDK11A ATR MET PTK2 GSK3A
